Source: Rummagene, which extracts columns of genes from supplementary tables. Genes are given as human symbols even where the study used another organism, and not in the table's order.

Genes (15): GRB2, REEP6, DUSP4, ETV5, SPTBN1, CHRNB2, GNAT2, ACVR1, CD226, ABCC10, OSBP2, GHRHR, ATE1, SHQ1, ELF1
Column: mv-v14-1589.nxml--Gene
Caption: retina versus retina/RPE are also the case. Comparisons of different studies are shown in **Table 3**  A comparison of gene lists with other studiesLOC424393LOC404534CALD1GARNL1KNTC2ARHGEF12

Paper: PMC2528026
